Gene lists read by software from the paper's tables and supplementary files (Rummagene). Names were converted to human gene symbols, whatever the organism studied; row order is not kept.

Genes (5): GAPDH MMP1 MMP2 PTGS2 SIRT1
Column: main.nxml--Name
Caption: was performed as described previously [26]. Primers used in this study are listed in **Table 1**  Polymerase chain reaction primers used in this studyMMP1MMP2Type 1 procollagenSIRT1COX-2GAPDH

Paper: PMC5766695
